Paper: PMC6432803
Source: Rummagene, which extracts columns of genes from supplementary tables. Genes are given as human symbols even where the study used another organism, and not in the table's order.

Column: i1552-5783-60-4-1122.nxml--Mutated_Gene
Caption: right eye was tested. Left eye exams were transformed to right eye equivalent fields. **Table 1**  X-Linked Retinitis Pigmentosa (XLRP), Cone–Rod Dystrophy (CRD), RP Isolate (RPiso); Mainzer-Saldino Syndrome (MSS), Autosomal Recessive RP (arRP), Autosomal Dominant RP (adRP), Autosomal Dominant Pattern Dystrophy (adPD), Autosomal Dominant Macular Dystrophy (adMD), and Sphere (sph)RPGRRHOCRB1PRPH2USH2AUnknownIMPDH1RP2PRPF31IFT140RP1 VUSCNGA3
Genes (10): CRB1, CNGA3, USH2A, PRPH2, RP2, IFT140, PRPF31, RPGR, RHO, IMPDH1
